Paper: PMC3343031
Source: Rummagene, which extracts columns of genes from supplementary tables. Genes are given as human symbols even where the study used another organism, and not in the table's order.

Column: v1.xml-Table_3-Unnamed_0
Genes (87): A2M ABCA1 ACHE ACTB ADAM9 APBA1 APBA3 APBB1 APBB2 APH1A APLP1 APLP2 APOA1 APOE APP B2M BACE1 BACE2 BCHE BDNF CASP3 CASP4 CDK5 CDKL1 CHAT CLU CTSB CTSC CTSD CTSG CTSL ERN1 GAP43 GAPDH GNAO1 GNAZ GNB1 GNB2 GNB4 GNB5 GNG10 GNG11 GNG3 GNG4 GNG5 GNG7 GNG8 GNGT1 GNGT2 GSK3A GSK3B HPRT1 HSD17B10 IDE IL1A INS INSR LPL LRP1 LRP6 LRP8 MAP2 MAPT MPO NAE1 NCSTN PKP4 PLAT PLAU PLG PRKCA PRKCB PRKCD PRKCE PRKCG PRKCI PRKCQ PRKCZ PSEN1 PSEN2 RPL13A SERPINA3 SNCA SNCB UBQLN1 UQCRC1 UQCRC2
